Paper: PMC9710144
Gene lists read by software from the paper's tables and supplementary files (Rummagene). Names were converted to human gene symbols, whatever the organism studied; row order is not kept.

Column: 13041_2022_974_MOESM3_ESM.xlsx-Riluze_R103H_Wt_Filtered_data-Unnamed_1
Caption: leukodystrophy-related variant POLR3B R103H and this treatment stimulates Pol III assembly (Fig. 4, Fig. **S3**)  Supplementary Material 3: Table S3. Filtered protein list from MaxQuant label-free quantification analysis of Riluzole treat POLR3B-WT and mutant experiment related to Fig. 2 A and 2B. Experiment related to supplementary Fig. S3A and S3B
Genes (414): PSMC2, PSMB1, HDAC1, KNOP1, GANAB, RPS3, ACTB, RFC3, HSPA8, TARS2, HSPA9, PYCR2, RPL7A, RPL19, UBA1, COXFA4, TRIM28, CAD, DNAJC8, RPL7, ACTR1A, POLR2B, IARS2, NTPCR, CIAO2B, XPOT, GCN1, CANX, ALYREF, YWHAB, PABPC1, SLC3A2, ATXN10, GAPDH, MCM4, YBX1, ARAF, MARCKS, RAF1, AIFM1, YBX3, DNAJB1, TBC1D4, SNRNP200, SAMHD1, PSMD13, MCM3, CEP170, XRCC5, PFN1, ATP5F1A, NDUFA13, PSMD7, CLPX, UBAP2L, XRCC6, RNF126, DNAJA3, AKAP12, SAP30BP, MON2, PTMA, PSMC4, RUVBL2, NUBP2, RICTOR, MCM7, PGK1, MATR3, RPS27L, HSPE1, MYCBP, PSMB4, ARF4, DNAJC7, TUBAL3, GEMIN4, COQ8A, EIF4G1, VPS16, HNRNPD, ACTL6A, CCT4, CKB, RPL13, PSMC1, ELOC, DNAJB11, PABPC4, PSMD8, DDB1, RPL8, UBA52, FKBP8, DIS3, YWHAZ, RPLP2, CDK1, TCP11L1, DDX3X, PGAM5, RPL3, STUB1, CSE1L, STIP1, RPL24, TRAFD1, KARS1, NUP205, RPL10, IARS1, RPS15A, NASP, RPS11, VARS1, FARSA, VCP, HSP90AB1, SLC1A5, SFPQ, MDN1, IGF2BP1, RPAP1, VIM, MDH2, SLC7A5, BAG2, CCT7, POLR3C, IPO9, RCN2, HSPH1, CACYBP, LARS1, MRPL37, PHGDH, TRIP13, HNRNPA2B1, CBX3, PRPF6, POLR3K, KRT18, RARS1, ILF2, DDX17, ATP6V1H, TELO2, HNRNPF, PBDC1, SMC1A, OAT, RPL35A, TPI1, UPF1, RBBP7, ELAVL1, LTN1, PRORP, PSMB2, CTSB, CCT8, SEC13, PSMA2, HERC4, TRIM32, PSMA6, YWHAQ, EEF2, LDHB, RPS23, TUBA1C, TUBB4B, POLR2H, CLPP, PSMC5, PSMD1, SF3B4, HSPA2, H1-4, RPL13A, SKP1, ATP5F1C, POLR3B, UBR4, S100A9, DYNC1H1, AIMP2, POLR3E, SLFN11, ENO1, MMS19, DYNLL1, FBXO3, SSR4, RPL28, PSMD6, TIMM13, PFDN2, NT5DC2, DPM1, RPS27, PRKDC, COX7A2, AIP, RPS24, GEMIN6, TUBB2A, HEATR6, GTF3C5, LRPPRC, DDX20, HSPBP1, PFKL, CCT2, PELO, HNRNPM, ATAD3A, HNRNPK, PSMA1, LONP1, ARL1, SPTLC1, SMC3, GTF3C3, RPL27, TUBB, LDHA, PSMD4, SLC25A13, HECTD1, TARS1, ETFA, HERC1, RPL36, BSG, MYBBP1A, DDX39A, TRAP1, AARS2, NME1, PPP6C, MAGED1, HNRNPH1, NME3, PSMD3, PCBP1, PPP6R1, SNRNP40, NDUFS2, PSMB6, PSMD2, HSP90AA1, TBC1D10B, NUP155, NAP1L1, PDIA3, EIF4A1, TUBB6, CCT3, RPAP3, DYNC1I2, PTBP1, SEC61A1, RPN1, RUVBL1, SLC25A6, LARP4B, IRAK1, RANBP1, SMC2, MT-CO2, KPNA2, NDUFS3, TUFM, RBBP4, TIMM8B, DYNC1LI1, RPL15, RAN, URI1, POLR2E, CCT6A, HSPA4, SEC16A, NAP1L4, RPL34, CCT5, LGALS3BP, USP9X, ALDOA, FANCD2, GPN1, RACK1, IGBP1, POLDIP2, HNRNPAB, HPS6, CWC25, NPEPPS, CRCP, POLR3F, PIH1D1, POLR1D, CNP, IGF2R, TUBB8, EIF3I, FANCI, DLD, DDOST, NUFIP2, SLC25A1, TIMM50, HSPA6, GPN3, ABCF2, PSMA5, RPL4, BRD9, BCAS2, PRPF8, RPL18A, NONO, DNAJA2, SDHA, CALU, ABCE1, NOP2, SNRNP70, FLNA, FASN, HAX1, HSPD1, PDRG1, NACA, ELP1, POLR3D, MAGED2, TUBA1B, KPNB1, DNAJA1, STRN4, HSPA1L, TCP1, CFL1, SDF4, RAB32, POLR2L, SSB, CHAMP1, HMGN2, EIF3B, POLR3A, POLR1C, NUP93, TARDBP, YWHAE, HSPA5, FBL, RBM39, ATP2A2, CAPN1, TUBB4A, EEF1G, POLR3H, EPRS1, HMGA1, NDUFA5, ADGB, CCDC88A, SSRP1, UBR5, POLR2K, XPO1, DNAJB4, PRKAR1A, DNAAF10, HUWE1, CA2, PSMA4, RPS2, GNAS, TUBGCP3, POLR3G, BAG6, YTHDF2, RCN1, RPL18, SLC25A5, PSMD11, TUBB2B, PSMC6, RPL23, SLC25A11, ASNSD1, CCAR2, PRPF19, AKAP8L, EEF1D, RPN2, GART, RPS18, BAG5, POLR2C, ERAL1, AMBRA1, EFTUD2, DHX9, RPL6, SERBP1, SMC4, EIF3G, UNC45A, COPA

Column: 13041_2022_974_MOESM1_ESM.xlsx-R3A_WT_0-12hrs_Raw-Unnamed_1
Caption: WT showed statistically significant interaction with POLR2E at 4 h (Fig. 2B. and Table **S1**)  Supplementary Material 1: Table S1. Filtered proteins list from MaxQuant imputated label-free quantification intensity analysis of POLR3A_0–12 h time course experiment related to Fig. 2
Genes (548): PRDX4, PARP1, RFC1, LUC7L, STK38L, EIF3L, GADD45GIP1, SSBP1, DSP, CDC37, TFAM, HMGB2, LRRC47, GRN, STEEP1, RPS5, ATP5F1C, C9orf78, SPIN1, DNAJA1, POLR2E, POLR1C, DNAJA2, TXNDC12, TXN, TAB1, CALU, HNRNPH1, POLR3B, PHF6, RBM3, NOP56, PDAP1, NKAP, POLR2B, ENO1, SLC25A5, PRDX1, SRSF11, NAP1L4, CCT4, ARPP19, PDIA3, STMN1, RPS3A, PRDX2, DDX49, NUCKS1, PSMA6, HMGN2, ALKBH5, YWHAE, PRMT1, STAU1, S100A8, H1-10, SRSF1, PCBP1, RPL12, ARGLU1, ERH, NUDT21, TUBA1C, ZMAT2, KLHDC4, PTS, TXN2, NACC1, RPL10, DNAJA3, MAP7, CCDC43, TUBB4A, MESD, TMSB10, DDB1, TPI1, DHX9, LENG1, LUC7L3, CTSB, NMT1, DSC1, HSPE1, NPM1, SRSF3, CCT5, EZR, SNRPE, RPL19, PRPF31, YWHAZ, YBX3, ENSA, CCNT2, CKAP2, PSMA5, RPS24, VCP, HSP90AA1, H4C1, RPS14, SRP14, EIF2A, DDX41, DDX42, DNAAF10, GPN1, HNRNPK, RPL31, PSMD7, AZGP1, PRDX6, TIMM50, NHP2, LYAR, CFL1, RPL27, CPSF7, SNRPD2, RPS12, MTDH, KPNB1, PIP, RPL32, TUBA1B, HNRNPD, TMA7, CCDC50, WDR77, UBR5, PUF60, HMGN1, PIP5K1A, PFN1, EIF1, PRPF38B, CDV3, RCC2, RPL7A, PSMD11, NUFIP2, RPS2, KPNA2, TRIM28, DHX15, NASP, APEX1, MYH9, LSM4, TCP1, SREK1IP1, DSG1, PSMB5, KHDRBS1, RPL35, DDX46, EWSR1, PRPF19, PSMD4, HNRNPH3, LRPAP1, RPS27L, RPS9, PPIA, TMA16, COXFA4, S100A9, HSPD1, MYL6, MRPL54, FHL1, FAM76A, PPP2R2A, LDHA, BUD31, SNRNP27, FASN, URI1, MRTO4, RPL27A, EEF1D, POLR3A, HSPA8, CSRP2, PPIB, EFTUD2, RPS13, TUBB2B, POLR2L, DBR1, RPL22, SUB1, POLR1D, ATP5F1B, SDF4, CTTN, RPL15, PSMD6, RPL6, LBR, BAG2, DHX36, PCNP, RPL11, U2AF2, RPL4, MAZ, SARNP, RPS19, PKM, CNBP, DHX35, TMPO, RPS18, RBM39, RBM8A, THRAP3, GDI2, EIF3H, HNRNPF, RPA3, EIF5B, MRPS17, FIP1L1, RSL1D1, MDH1, CKB, CYCS, VIM, RPAP3, VARS1, RPA2, CLNS1A, SPINDOC, POLR2H, EIF4A1, TAF2, MORF4L1, PRMT5, GAPDH, DEK, RTRAF, RPL13A, TUBB8, ILF2, CASP14, FUS, RPL3, RPL28, CACYBP, P4HB, SERBP1, KCTD2, LYZ, PSMA2, CIRBP, MAGEF1, RPS6, USP9X, MCTS1, ZNF593, QPCTL, SRRM1, NOLC1, C1QBP, SSB, HDX, RABL6, MCM7, MARCKSL1, KPRP, MANF, EIF2S1, CBX3, TRIM32, RPL8, RPS25, LDHB, DCD, RBM15, HNRNPU, BCLAF1, RPL36, TKT, FRG1, FARSA, RSRC2, SRSF7, PBDC1, DDX17, RPA1, RAN, MAGED2, ORC6, SFPQ, MCM6, MCM3, CSRP1, PSMD2, CRIPT, TOP1, CDSN, DNAJC10, HNRNPA2B1, GNL3L, TUBB6, ZC3H15, RPL10A, TIMM8B, ZNF326, CALML5, PPM1B, SKP1, PPIL1, RUVBL1, GPI, CMBL, YWHAQ, NAP1L1, SLU7, EEF1G, ZYX, LRPPRC, RPL5, RPSA, LSM8, PIN4, RPL24, EIF3E, ASNSD1, MDH2, RPS29, POLR3D, NOP58, SAP30BP, HUWE1, POLR1F, RPL9, RPL38, PSPC1, TSLIG3B, GTF2B, MCM5, SLIRP, THOC2, BCKDK, NSRP1, SNW1, SHMT2, SEC16A, RPL30, DTD1, WDR83, CCT6A, CWC22, UBA1, PPIL4, GTF2F1, EIF3K, MRPS27, ZNF706, RPL7, RPL34, CCT7, SART1, ALYREF, EEF1B2, COA5, RPLP1, HMGB3, RPS8, C3, SNRPA1, RPS7, RPS3, IK, GTF2I, ELOA, FKBP3, RUVBL2, RPL14, BTF3, COPRS, RPS15A, RP9, RCN1, PPP6R1, PRDX3, SYNCRIP, CCNT1, STK38, HNRNPM, KCTD17, PGK1, DDX21, CALR, PRPF38A, EIF4B, RPL18, SRSF2, CA2, FAM76B, FAM32A, RANBP1, RPL21, NOSIP, PSMB6, EIF4H, FEN1, ZRANB2, SRSF5, BUB3, RPS28, SBDS, EEF2, MRRF, DDX1, RPS27, IGF2BP1, AMD1, HSP90AB1, RPL17, PA2G4, SRRM2, RPS15, CWF19L2, TRIM21, LUC7L2, RCN2, NACA, SNRPD1, SLC25A6, RPL13, HDGFL3, PSMB3, RBM14, CD2BP2, RPL18A, YTHDF2, RTCB, HMGA1, RPS4X, API5, XRCC6, AIFM1, ZCCHC17, PSIP1, UBAP2L, EIF3I, ALDOA, PPM1G, UXT, TIMM13, RPS17, RPS20, EIF3G, DRG1, NONO, TSLIG3A, TAF15, PIH1D1, PFDN6, SMU1, RBM27, PSMA3, DNAJC8, ACTR1A, CCT3, STIP1, PSMB1, ELOC, POLR3E, COPB2, DKC1, PCMT1, SOD1, PDRG1, CBX5, HNRNPA0, DNAJC9, FAM50A, PFDN2, CCT2, PSMD12, RPS16, SRP9, TCEA1, HBS1L, RPLP2, TUBB4B, LCN1, PDCD5, RRP1B, FABP5, RPL29, RPL23, RPL23A, CMC1, TRIR, CPSF6, NUCLEOLIN, EIF3D, EDF1, HSPA9, EIF3F, PHF3, RPS11, RPL22L1, YY1, CCT8, SERF2, PSMD1, MYCBP, TBC1D10B, CAD, RPL35A, SNRPD3, LRRC59, PSMD3, HNRNPA3, KCTD5, EIF3M, PSMD8, ABCF1, HSPA5, SF3B3, C15orf40, MAP4, NTPCR, TUBB, DDX5, RPS23, IVNS1ABP, CCDC124, RIOK1, SMNDC1, JUP, RBM10, QPCT, PPP6C, ELMO2, ATP5F1A, TOMM34, MFAP1, PPIL3, YBX1, THOC3

Column: 13041_2022_974_MOESM2_ESM.xlsx-R3B_5-11h_and_12-24h-Unnamed_2
Caption: significant association with POLR3B WT at 5 h post transfection (Fig. 3B and Table **S2**)  Supplementary Material 2: Table S2. Filtered proteins list from MaxQuant imputated label-free quantification intensity analysis of POLR3B_5–11 h and 12–24 h time course experiment related to Fig. 3
Genes (806): SNRPA, CAT, CHCHD1, RPS9, RPS25, SLC25A5, PDIA6, MCM4, PFN1, CCT6A, HMGXB4, CPSF7, NSRP1, FEN1, NUP43, SNRNP40, SPIN1, EFTUD2, HBS1L, PELO, RPL19, NPM1, PKP1, POLDIP3, HNRNPL, MARCKS, PHB2, SF3B3, RPS14, GTF2F2, PPM1A, TSR1, USP39, CALR, MORF4L1, YWHAQ, SEC16A, HSP90AB1, PSMA3, DDX41, MYBBP1A, RPS19, COPS3, DDX23, PPIL3, COPA, CDV3, TRIP13, MTRFR, POLR2L, GRN, IK, FAM76A, KHSRP, RPL9, CCDC124, LBR, CD2BP2, TIMM8A, PSMD12, CCT7, MRRF, SNRNP200, GLYR1, TCEANC2, DDX1, DCD, TRA2B, RPS18, NDUFS3, GDI2, ACTB, PRPF19, SF1, AKAP8L, RPS27L, SART1, GSTP1, SRP9, SMC1A, PSPC1, DNAJA2, LMNB1, TXN2, IVNS1ABP, HUWE1, CPSF3, MPG, MCM5, RPL38, RPL17, EIF3D, ILF3, COXFA4, RANGAP1, MYH10, ZNF326, SERPINB12, CLTC, TAF4, PINX1, STIP1, NAP1L4, FUS, PCNP, THRAP3, THOC3, TUBB6, LENG1, RPL15, POLR1D, HNRNPR, DHX35, KCTD2, ELOA, RPL35A, SUGP2, CSTA, GLOD4, PTBP1, CTTN, CHAMP1, DNAJC8, SLU7, CCT5, CCNT1, KIF11, RAN, CALU, SNRNP27, DBR1, MDH1, LDHB, TOP2A, ILF2, CCNT2, RBM14, KPNB1, DHX9, HNRNPF, NXF1, NOB1, SSBP1, TCP1, DHX40, LDHA, YAF2, DARS2, RANBP2, SRSF1, POLR2H, SERF2, PRCC, DEK, POLDIP2, NUCLEOLIN, RSAD1, EWSR1, BCKDK, ALKBH5, SEC13, CTSD, RCN1, GSDMA, MDH2, PSMD1, PSMB4, NDUFAF3, CAD, SF3A1, DPM1, TUBA1C, RBBP7, TMSB10, PSMA4, ATP5PB, PRDX6, HSPA8, RBM3, SF3B6, PCNA, RPL31, RPL23, SKP1, SPTY2D1, PIN4, BOD1L1, CDK12, PARP1, CCT4, TGM3, SMU1, NONO, CLASP2, PFDN5, EZR, EIF3F, CMAS, ATP5IF1, CFL1, COPS4, TBC1D10B, PCLAF, HNRNPK, APEX1, RBM8A, WTAP, CCT3, TCOF1, HMGN1, EIF3E, GTF2I, MUC19, PA2G4, HNRNPH1, RPL22, RPS3A, PPP1CB, PPIL4, SUB1, PDAP1, ENY2, CLNS1A, PSMD10, ALDH3A2, TKT, EEF1G, EEF1B2, RPS27, TARS2, DDX21, ZYX, PES1, DNAJB11, XRCC6, C15orf40, RPS28, NCCRP1, NHP2, PSMB3, EIF4B, RPS16, DNAH6, CLPX, ARL1, RPL12, TXNDC9, RPS7, HNRNPH3, ERAL1, VARS1, CACTIN, TMA7, CAPRIN1, POLR3A, RPL34, TIMM13, PSMB7, RPL5, EEF1D, RPL30, FAM50A, SNRPD1, EIF3G, ZNF706, PBDC1, HNRNPU, CTSB, GNL3L, RPS12, HACD3, RPA3, NUDT21, SARNP, WDR83, MAP7, RTCB, CKAP2, THOC2, CKB, YBX3, ACTG1, EIF3I, RBM17, CDC20, SF3A3, SHMT2, MTREX, GTF2B, PSME3, STK38, FRA10AC1, GPN3, CS, CWC22, PABPC1, MTRES1, RPS15A, GART, MRPL46, RPL24, ELMO2, SOD1, CBX3, PRKDC, CDSN, COPB2, HNRNPA2B1, SBSN, NUFIP2, API5, PRMT1, PPIA, H1-10, MATR3, DNAJC9, LSM4, EIF3M, ALDOA, RPS24, CCT2, RPS3, COA5, SAP30BP, PRPF31, NDUFS8, TUBB4B, IPO8, LRRC47, RPL4, ATP5PO, RPL11, FAM76B, PIP5K1A, MYH9, PSMA6, LONP1, NIFK, RPS8, KPNA2, DSG1, TOMM34, HDGFL3, RBMX, EIF5B, FASN, SLC25A11, TMPO, TUFM, SBDS, LUC7L3, MCM6, HPS6, ENO1, PSMB5, PSMD13, TAB1, EIF3K, HSD17B4, PSMC1, SF3B1, DDB1, NUP155, ALDOC, RBM39, KHDRBS1, STRAP, NOP56, MCM3, YWHAZ, POLD1, NDUFS1, GADD45GIP1, RPA1, TAGLN2, FARSA, AIFM1, PKM, RCN2, MCM7, SKIC8, CFAP20, FLNA, BTF3, C3, UBAP2L, WARS1, CSTB, GPI, PSMD14, ERH, DENR, TMA16, TP53, HNRNPC, KCTD5, RPSA, PSMB6, ZRANB2, RSRC2, PSMA5, FANCI, HDX, HMGN2, POP1, PRDX1, HDAC2, HDGFL2, SRSF2, RPL23A, MSN, CSRP1, PRPF8, ACTN4, BAG2, TPI1, NAP1L1, RPL3, ATP2A2, ENSA, SND1, XRCC5, FXR1, AP3D1, PSMA2, SLC25A13, NACA, GIGYF2, MYCBP, SSB, JUP, AMD1, RPL18A, RPA2, POLR3B, ELOC, DLD, SNRPF, H4C1, LSM3, PSMB1, OAT, PAICS, SSRP1, RBBP6, TSLIG3A, NDUFA8, TAF15, TRIM32, TOP1, SRSF7, FKBP3, SDHA, CKAP5, PRDX2, LAS1L, PRPF38B, TUBB4A, TRIM21, GOT2, EIF5, YY1, PCMT1, MCTS1, RPL7, TUBB8, CSRP2, C1orf35, KPRP, EIF6, SNW1, RUVBL2, UBA1, ARL6IP4, HSP90AA1, PSMB2, RPL13, FRG1, TSLIG3B, MTIF3, NOSIP, DSP, NDUFS2, UHRF1, HSPA9, CACYBP, TRIR, RPL18, KCTD17, ATP5PF, LSM8, SYNCRIP, CWF19L2, P4HA1, CALML5, PSMC5, LRPAP1, TRAP1, RDX, ZC3H15, PEBP1, SRRM1, WDR5, HMGA1, PSMD4, CMC1, SPINDOC, CHID1, PSMC2, TUBB, TXNDC12, RPL27A, MFAP1, RCC2, STMN1, EIF4A3, SRSF5, POLR1F, POLR3K, NDUFAF4, ECM1, DDOST, MARCKSL1, SLIRP, DNAJC17, CTNND1, CCDC50, SF3B2, SERBP1, MAP7D3, CASP14, SMNDC1, POLR3D, HNRNPD, DTD1, HMGB3, RPL6, POLR3E, POLR2K, TIMM8B, MTDH, CPSF6, TUBB2B, KPLCE, MTA2, VPS16, HSPD1, LYAR, DDX5, MYL6, ATP5F1C, STK38L, SRSF11, RBBP4, PCID2, ARGLU1, MAP4, DNAJC7, RPL7A, EDF1, CCT8, PTMA, RPS20, ACTR1A, RPL10A, PPIL1, NUCKS1, IGF2BP1, HNRNPM, HAX1, PRDX4, NOC4L, CRIPT, HPRT1, EXOSC2, KLHDC4, PABPC4, ANXA5, SRP14, HECTD1, COIL, PHB1, NFATC2IP, KRR1, PPIB, HNRNPA0, GPN1, IMPDH2, HSP90B1, TAF2, CYCS, NAT10, MCM2, RPN1, PARK7, RFC3, TRIM28, HSD17B10, PRPF38A, SRSF3, DDX17, HADHA, PRPF4, GAPDH, NTPCR, SMARCA5, HSPA5, MACF1, MYO3A, ABCF1, PHF6, C9orf78, NKAP, CCDC43, PTS, RPL22L1, S100A13, GANAB, HNRNPDL, RUVBL1, C1QBP, MIF, UBR5, DHX36, COPRS, RPL14, IRS2, CIRBP, RPL8, PCBP1, TXN, RPS4X, RPLP2, ELAVL1, EIF4A1, HSPH1, VCP, NOLC1, SLIT2, RTRAF, PDIA5, TUBAL3, HNRNPA3, ATP5F1A, PSMA1, ZNF512, SNRNP70, DCTN2, LUC7L2, RBM10, EEF2, NT5DC2, HP1BP3, TCEA1, RPS5, EIF4H, TARDBP, RPL28, FIP1L1, FHL1, RSL1D1, PSMD6, NME1, RPL32, BUB3, U2AF2, ATP5PD, LUC7L, STEEP1, ARCN1, DHX15, WDR77, MAZ, BRD9, CA2, RPS2, NASP, PLS3, PGK1, ALYREF, HNRNPUL1, CCAR2, SUPT16H, SNRPA1, DKC1, ELOF1, S100A9, ATP5F1B, KNOP1, S100A8, HMGB2, BCLAF1, CMBL, DNAJA3, YTHDF2, EIF2S1, HADHB, DDX42, AHCY, SNRPD2, RPS17, PRDX3, PDCD5, SNRPE, PSMD8, PSMD7, GTF2F1, RSRC1, POLR2C, PDIA3, RPL21, SNRPD3, DIDO1, YWHAE, USP9X, YBX1, LMNA, BUD31, G3BP1, QPCT, DDX47, NDUFS5, AZGP1, RPL27, MANF, PGAM5, P4HB, DRG1, RPN2, TUBB2A, ZCCHC17, EIF3H, METAP2, FAM32A, CNBP, POLR1C, PMPCB, CBX5, RPL35, MRPL37, UTP20, RABL6, PRRC2C, DDX46, CWC25, PIP, SFPQ, ZMAT2, H1-2, DNAJA1, YWHAB, POLR2E, RPLP1, FABP5, PSMD3, HSD17B12, SF3B5, EIF2S2, LRPPRC, LRRC59, EMG1, HSPE1, PSIP1, PSMD11, PRPF6, EIF3L, MRPS23, RPL13A, QPCTL, SRRM2, PUF60, POLR2B, TIMM50, RBM27, PTGES3, DDX49, PSMD2, SRSF6, NOP2, NOP58, VIM, CAPZA1, PPM1B, SARS2, NMT1, RPS11, MRE11, CST6, RPS6, FBL, RPS13, RBIS, RFC1, TFAM, RACK1, RIOK1, SMC3, PRMT3, MESD, DSC1, RBM15, GGCT, PRMT5, PHGDH, PHF5A, MRTO4
